Gene lists read by software from the paper's tables and supplementary files (Rummagene). Names were converted to human gene symbols, whatever the organism studied; row order is not kept.

Genes (860): AARS1 ABAT ABCA1 ABCE1 ABCG1 ABHD12 ABI3BP ABTB2 ACAP2 ACSS2 ACTG1 ADAM22 ADAMTS6 ADAMTSL1 ADCY2 ADCY9 ADGRA3 ADGRB3 ADGRL3 ADGRV1 ADK ADNP ADRA1A AFDN AGAP6 AGBL4 AGO4 ALCAM ALDH1L2 ALDH7A1 AMD1 AMPH ANKFN1 ANKRD11 ANKRD33B ANKRD44 ANO10 AP3B1 APC ARFGEF2 ARFGEF3 ARHGAP21 ARHGAP26 ARHGAP44 ARHGEF7 ARID1B ARID5B ARMC9 ARRDC3 ASNS ASTN1 ASXL1 ASXL3 ATAD2 ATF4 ATOX1 ATP10A ATP11B ATP5F1E ATP5MG ATP6V1H ATP8A2 ATP9A ATRN AUTS2 B2M BAHCC1 BAIAP2L1 BASP1 BCAS3 BCAS4 BCHE BCL2L1 BCL2L14 BCL7A BICD1 BIRC6 BLCAP BLTP3A BMP7 BMPR1A BNIP3 BRINP3 BTBD17 BTBD3 C1S C1orf54 C21orf58 CA12 CACHD1 CACNA1A CACNG7 CADM1 CADPS CADPS2 CALM1 CAMTA1 CAPS2 CARMIL1 CARS1 CASP6 CBFA2T2 CCDC57 CCDC7 CCND2 CCS CCSER1 CD24 CD44 CD81 CDC14A CDH2 CDH4 CDK14 CDK19 CDKL2 CDON CDS2 CELF4 CEMIP2 CEP250 CERS6 CFAP96 CFTR CHD2 CHD6 CHST9 CIRBP CLIC4 CMTM4 CMTM8 CMTR2 CNNM2 CNTNAP2 CNTNAP3B COL6A2 COL9A3 COMMD6 COMT COPS9 COX7A2 COX7C CPNE1 CPNE8 CPXM2 CRACD CRISPLD1 CRLS1 CSMD2 CSNK2A1 CTNNA2 CTTNBP2 CUX2 CYBA CYP2R1 CYYR1 DACH1 DCAF15 DCC DCHS2 DCLK1 DCTN3 DDB2 DDIT3 DDR2 DDRGK1 DDX10 DENND4A DHX35 DHX40 DIDO1 DIPK2A DIXDC1 DLGAP4 DNAAF9 DNAH17 DNHD1 DOCK3 DOCK4 DPH5 DRAXIN DSCAML1 DSTN DTD1 DYNC1I2 E2F7 EBF4 EEA1 EEF1A1 EEF2 EEIG2 EFCAB7 EFNA5 EFR3B EGF EIF1 EIF1B EIF2B3 EIF4E EIF4EBP1 ELAPOR1 ELAPOR2 ELAVL3 ELAVL4 ELOB EMP2 EMX2 ENO1 EPB41 EPB41L1 EPHA5 EPHA6 EPRS1 EPS8 ERC1 ERC2 ERGIC3 ERH ERO1B ERP29 ESF1 ETV5 EXOC4 FABP5 FABP7 FAM107B FAM117B FAM13C FAM162A FAM89A FARP1 FAT3 FAT4 FAU FBP2 FBXL14 FBXL20 FBXL7 FBXW7 FDPS FGD6 FGF11 FGFBP3 FGFR2 FGFR3 FHIT FILIP1L FKBP5 FKRP FMN2 FMNL2 FOXN3 FOXP1 FRMD4A FRMD4B FRMD5 FSAF1 FSTL5 FTH1 FUT8 FZD3 GABRB3 GALNT1 GAPDH GAREM1 GAS1 GCFC2 GDAP2 GDF15 GGACT GGCX GGT7 GINS1 GLDC GLIPR1L1 GLIS3 GNAQ GNAS GOLGA1 GPBP1 GPC2 GPC6 GRB10 GRID2 GRIN2A GRIN2B GRIP1 GRK4 GTF2H2C GTF2IRD1 H1-3 H1-4 H2AC6 H2AZ1 H2BC5 H4C3 HACD3 HECW2 HES1 HES5 HFM1 HIBADH HIF3A HILPDA HIP1R HMGCS1 HMGN3 HSPA14 HSPA8 HUNK HYAL2 HYDIN IARS1 ID1 ID3 IDI1 IFT88 IGF2R IGFBP2 IMMP2L INSR ITCH ITGB8 ITPA JAG1 JARID2 JDP2 JMJD1C KALRN KANSL1L KAZN KCNB1 KCNB2 KCNH8 KCNIP1 KCNMB4 KCNN1 KCNN3 KCNQ2 KCNT2 KDM1A KDM5B KIAA0232 KIAA1217 KIAA1549L KIAA1958 KIF21A KIF3B KLF12 KLHL24 KLHL3 LAMA1 LAMA5 LARGE1 LARS1 LDLR LDLRAD3 LEMD1 LETMD1 LGI1 LIN28B LINGO2 LIPI LMX1A LRP12 LRP1B LRP4 LRRC4C LRRC75A LRRN1 LTBP1 MACROH2A2 MAGI2 MAML3 MANBA MAP1B MAP1LC3A MAP2 MAP2K4 MAP3K13 MAP4 MAPK8 MARCKS MAVS MBD5 MBNL1 MBOAT2 MCF2L2 MCPH1 MDGA2 MDK MECOM MEF2C MEIS3 MEST METTL16 MFF MGAT4C MGME1 MGMT MICU3 MKRN3 MLLT10 MLLT3 MMP16 MPPED2 MRFAP1 MRPS26 MSH3 MTHFD1L MTHFD2 MTMR7 MTUS2 MVD MYBL2 MYO10 MYO1B MYO1D MYO6 MYO9A N4BP2L2 NAA20 NACA NALF1 NAPB NAV1 NCALD NCAPD3 NCKAP5 NCOA5 NCOA6 NDUFAF6 NEBL NEDD4 NEK11 NEK5 NEK9 NELFCD NELL2 NEO1 NET1 NETO2 NINL NKAIN1 NKAIN3 NKAIN4 NLN NNAT NOP56 NPAS3 NR2F2 NR3C2 NRG1 NRL NRP1 NRXN3 NSFL1C NTRK2 NTRK3 NTS NUAK1 NUP42 NUP98 OGFR OIP5 OOEP OPCML OSBPL1A OSBPL2 OST4 OTX2 OVOL2 PAG1 PALMD PANK2 PAPOLA PATJ PAX6 PBXIP1 PCCA PCDH7 PCLO PCNA PCSK5 PDE1A PDE3A PDE4B PDE4D PDE5A PDE7A PDGFD PDK1 PDZD2 PDZK1 PEBP1 PECR PFKFB4 PFKP PHACTR1 PHACTR2 PHACTR3 PHC2 PHF20 PHGDH PHIP PHYH PHYHIPL PIAS1 PIAS2 PIGU PITPNB PKIA PKIB PKIG PKM PLCB1 PLCB4 PLCE1 PLCG1 PLCL2 PLEKHA7 PLEKHG1 PMEPA1 PMM2 POFUT1 POGLUT1 POLE2 POLR1C POLR2L POTEF PPA1 PPDPF PPME1 PPP1R3E PPP1R9A PRKCA PRKCB PROM1 PROS1 PRPF6 PRTG PSAT1 PSD3 PSMB1 PSMF1 PSPC1 PTGES3 PTN PTPN1 PTPN13 PTPRA PTPRK PTPRN2 PTPRO PTPRZ1 PUS7L QKI R3HDM1 R3HDM2 RAB11FIP2 RAB11FIP3 RAB3C RAB3GAP2 RABGAP1L RALGAPA2 RALGAPB RAN RANBP17 RAP1GAP2 RASGRP1 RBAK-RBAKDN RBBP4 RBCK1 RBFOX2 RBL1 RBM39 RBP1 RCOR1 RERE REV3L RFTN2 RGL1 RGS16 RGS7 RHBDD1 RHCG RHOF RHPN2 RIMS2 RNF130 RNF144A RNF150 RNF24 RNF38 RNMT ROMO1 ROR1 RPL10A RPL13 RPL13A RPL14 RPL15 RPL22 RPL27A RPL30 RPL32 RPL34 RPL35 RPL35A RPL36 RPL4 RPL41 RPL5 RPL7 RPLP0 RPLP1 RPLP2 RPRD1B RPS15 RPS19 RPS19BP1 RPS2 RPS23 RPS24 RPS25 RPS3 RPS6 RPS8 RPS9 RSL24D1 RSU1 RTN4 SAMD5 SAR1B SASH1 SCD SCFD2 SCG5 SCMH1 SDK1 SDK2 SELENOP SEM1 SEMA6D SERF2 SERINC3 SESN2 SESTD1 SETBP1 SEZ6L SEZ6L2 SFPQ SGCG SGCZ SGMS1 SH3D19 SH3GL2 SH3GL3 SH3RF1 SHANK2 SHISA6 SHLD1 SHOC1 SIMC1 SIPA1L1 SKP1 SLC13A3 SLC16A9 SLC22A15 SLC23A2 SLC25A27 SLC25A3 SLC25A33 SLC2A1 SLC43A2 SLC44A2 SLC44A5 SLC49A4 SLC6A9 SLC7A1 SLC7A11 SLC7A5 SLC9A8 SLX4IP SMARCA2 SMYD3 SNAP25 SND1 SNED1 SNRPB SNRPD2 SNRPE SNRPN SNTG2 SNX30 SNX5 SNX6 SORBS2 SORL1 SOX11 SOX2 SPARC SPATA6 SPATS2L SPECC1 SPINK5 SPOCK1 SQLE SRC SRPK2 SRSF5 SSR2 ST3GAL1 ST6GAL1 ST6GALNAC3 ST8SIA2 STAG1 STARD9 STAT5B STAU1 STK35 STMN1 STMN3 STMN4 STON2 STOX1 STRA6 STRADB SUB1 SUGCT SULF1 SULF2 SYT1 SYT16 SYT9 TAF7 TAGLN2 TAOK1 TARBP1 TARS1 TASOR2 TASP1 TBC1D32 TBC1D5 TBC1D9 TCF25 TENM2 TET1 TFDP2 THSD7A THUMPD3 TIAM1 TIMM23B TLE4 TLN2 TM9SF4 TMA7 TMBIM6 TMC7 TMED9 TMEM163 TMEM178B TMEM230 TMEM258 TMSB10 TNC TNFRSF12A TNRC18 TNRC6A TNRC6B TOMM7 TOP1 TOX2 TPBG TPT1 TRIB3 TRIM26 TRIM36 TRIM67 TRMT13 TRMT9B TRPC4AP TRPM4 TSBP1 TSHZ2 TSPAN18 TSPO TTLL9 TTN TTR TUBA1A TUBB2A TUBB2B TUBE1 TUT4 TXNDC16 TYW5 UBA52 UBB UBC UBE2G2 UBE3C UBLCP1 UBR3 UGGT2 UQCC1 UQCR10 UQCRQ USO1 USP3 UTRN VAPB VIM VPS37B VSTM2L VTI1A WLS WNT5B WNT8B WSB1 WWOX XPO5 XPOT XRN2 YARS1 YEATS2 YPEL1 ZBTB20 ZBTB46 ZEB1 ZFAND3 ZFP36L1 ZFP64 ZMYM2 ZMYND8 ZNF107 ZNF280D ZNF292 ZNF337 ZNF33A ZNF346 ZNF362 ZNF397 ZNF43 ZNF431 ZNF44 ZNF519 ZNF532 ZNF546 ZNF638 ZNF66 ZNF682 ZNF708 ZNF717 ZNF730 ZNF738 ZNFX1 ZNRF1 ZSCAN30 ZXDC
Column: foxp1_supplementary_tables_ddaf180.xlsx-S5-Unnamed_9

Genes (142): ABCC9 ABCD2 ABI1 ACACA ACSL3 ADCY8 AHCYL2 AKAP12 ALDH1L1 ANKRD12 ANOS1 APPL2 ARHGAP26 ARHGAP5 ATL2 ATP1B3 ATP9A B4GALT5 BICC1 BMP2K BNC2 C3orf70 CA8 CAB39L CAMKMT CDC14B CECR2 CEP85L CIRBP CLK4 CLU CMIP CNN3 CNTNAP3 CNTNAP3B DDR2 DENND4A DLG5 DPYSL2 EEF2K ENTPD1 EPM2A FAM107A FGFR3 FMNL2 FOXG1 FRS2 GMPR GPATCH8 GSE1 GYG2 HIP1R HIPK3 HIVEP1 HMGCLL1 HPSE2 ITGA6 ITPKB ITPKC KIAA0586 KIAA0930 KLF7 LRP6 MAPK8 MAPT MBOAT2 MFF MIDN MRAS MSRA MT-CO1 MT-CYB MT-ND3 MTM1 MYO9A NALF1 NAV2 NDRG1 NRP1 NUDT3 OSBPL3 OSBPL6 OSMR PADI2 PALLD PCNX4 PDE4B PDXK PFKFB3 PHACTR3 PHLPP1 PHYHIPL PIK3C2A PLCL1 PLPP3 POFUT3 PPP1R12B PRDX6 PRKACB PRKG1 PTPRG RAB30 RASSF4 RBM26 RFX4 RIN2 SAMD4A SCARA3 SERINC5 SESN3 SHISA5 SHROOM3 SLC16A9 SLC30A10 SLC9A9 SND1 SNRK SOBP SORBS1 SPOP ST8SIA1 STK17B STK24 SYT17 TAB2 TBL1X TIAM2 TLN2 TMEM132C TMEM144 TNIK TNS1 UNC5D USP24 WASF3 ZBTB16 ZCCHC24 ZMYM2 ZNF462 ZNF532 ZNF721 ZNRF3
Column: foxp1_supplementary_tables_ddaf180.xlsx-S14-Unnamed_22

Paper: PMC13158248
